Gene lists read by software from the paper's tables and supplementary files (Rummagene). Names were converted to human gene symbols, whatever the organism studied; row order is not kept.

Genes (1525): AQP11, HNRNPA2B1, TMCO1, CAV2, GOLPH3, EFHD1, DDT, RSRP1, DAAM1, PJA2, RSL24D1, PRSS16, ZNF24, GNAI1, IFRD1, MAVS, PIK3CA, ZNF350, URI1, H2AC7, THOC1, TDP2, CSNK1A1L, BCAP29, KDF1, CDH1, ADAM30, GMNN, GLUD2, CRLS1, CDH26, PRSS50, SRP9, PLEKHB1, SLC7A8, B4GALT1, MAF, ZNF675, AXIN2, MAP10, ACP3, CEP19, SMPD1, EPM2AIP1, KYAT3, TMED2, ZNF395, AP1B1, PRDM14, SKIL, SS18, PPP1R12A, ZNF503, PLS1, RCE1, VCPKMT, CCL7, DMGDH, DCTN4, GOLM1, NDRG1, H2BC17, ANAPC5, TBC1D8B, AHSA1, RALB, SEMA4G, FES, CRB1, CHST9, ARMC1, RGPD5, TFPI2, TUBB4B, KRCC1, KCNN2, KLHL27, DRC11, SEC61A1, KLK4, SCG3, PAIP2, BCL11A, RPL29, PDE9A, LRRC39, BNIP3, SMURF2, LACC1, NRXN3, SEPHS2, ZNF148, HSPG2, BAIAP2L1, YES1, GMDS, MRPL1, ZNF185, AGGF1, MAD2L1, CDC42EP5, H4C2, OXR1, H2AC11, TMTC2, HMGN1, ADSS2, FOXA1, COBLL1, SOAT1, GCLC, CAP2, HOMER2, SYAP1, EXOC1, PRRX1, TM4SF1, TNRC6B, RCN2, PRND, ITGB1, FABP1, CIAO2A, MCM9, SLC15A2, SLC25A27, ZFHX4, TXNDC12, GCAT, TRIM55, WDFY1, HMGN4, ARHGEF12, GGTLC2, SNRPB, LGMN, NDFIP1, NEFH, MPHOSPH10, SLC39A1, PDCL, SNAP25, NIBAN1, POLB, ZNF681, MVD, CEP68, ALOX15B, MRE11, GEMIN5, PICALM, ZNG1B, HSD17B4, AMY2A, DCXR, SLC2A11, CASP4, CDC16, H2AC6, PRDX3, MAP4K3, SCNN1A, NELL1, H4C3, TMEM59, NBEA, USP13, ABAT, CLMN, ELOF1, PRKAG1, RPN1, RPS6KC1, ANKH, PDE6D, DNM2, C1orf116, PPP3CA, CDC73, CNTN4, CD47, TCEA3, IGF2R, SMIM14, ATP2C2, GABRG1, CTBP2, DSG2, NNT, FZD10, CLOCK, ZNF649, ZNF208, KRT8, IL36RN, RXRA, TOP1, RSPRY1, SCOC, SELENOP, TOGARAM1, PEX3, HSP90B1, GLUD1, ACADL, RUNDC3B, SERP1, SSX3, DDR2, SCARB2, SENP7, MTF2, NECTIN3, KBTBD7, OCIAD1, KLHL20, NFIA, SCGB2A1, CD24, ITPR2, SYPL1, ZFP37, AVIL, CDADC1, CXCL8, COMMD4, CASP6, ANXA3, MPPED2, ACSL4, H2AC15, FADS1, GPR87, SPDEF, MIDEAS, PHKA1, CKB, EYA4, ARHGAP5, CCNI, SH3BP4, CDK2AP2, CTSV, P4HTM, MYBPC1, TSC22D2, TMEM14C, BZW1, PLXNB2, FANCC, GFUS, PRPS2, DBF4, ZNF302, SELENOT, RYBP, MLLT10, TXNDC17, MAGEH1, SEC61G, LGALS3, SEMA3C, AKTIP, RASAL2, HNRNPAB, CD320, XBP1, PTPRO, SYNE2, PPP1CB, SLC22A3, SESN1, FOXP1, INHBB, ARC, ARG2, H2AC14, SRSF8, ZNF180, PDE8B, DNAJC3, CADM2, NPY, NANS, STAT3, FDFT1, ID2, GALNT12, CENPC, ZBED2, PSMG2, PTPN9, SRSF5, TM7SF2, FZD5, CCNG1, CD38, IFNLR1, FXYD3, VPS50, LAMTOR3, MPC2, CYP39A1, BCCIP, ZNF678, ANXA1, EWSR1, XAGE3, C11orf52, HOXA10, BRD7, RCBTB1, NCOA4, ANGPTL7, TSPAN8, VPS26A, SNCA, TBC1D4, TMEM256, PLPP5, CNN3, CCNG2, SCGB1D2, ZNF91, H2BC26, IGF1R, GRAMD1C, RAB23, DHDH, YWHAQ, POSTN, THSD4, PBRM1, KBTBD6, GOLGB1, BANK1, ZNF532, FGFR2, SLC35E1, CRYL1, KMT2C, PLAGL1, PDE6C, LGALSL, POGZ, VEZF1, ACOXL, PFN2, MTDH, PPP1CA, AK3, TMEM14A, CYB5A, TOPBP1, ADIRF, RPL7L1, SLC25A21, CRCP, SC5D, ACADSB, ZFP82, GALNT7, TMPRSS2, BRIP1, ZMYM6, H1-0, SREBF2, COPE, PHGDH, SCML1, UPF3B, UGDH, MIS18BP1, SRR, SLMAP, PRSS8, GNA11, GMPPB, PBDC1, PMS1, ITIH2, ZNF12, ESR1, IGL, KIF18A, SEC11C, POLK, CYP4Z1, COL9A2, CPEB3, PTCHD1, NADK, GPR83, PLOD2, LYRM2, FABP4, RBM7, H3C11, NAGK, ICA1, SCP2, CCDC112, WWC1, FADS2, PFDN6, ANKRD11, CCNB3, SCGB1D1, BMPR1A, SEC23B, CHPT1, FKBP11, FKBP2, TRPM7, ZFP36L2, ARHGAP6, ECT2, STOX2, ZNF334, SEC16A, BIK, PPP2CB, RAB25, RHOBTB3, GGT6, GPC1, SLC39A7, ZNF44, ADRA2C, TPMT, IFT57, PCMT1, DNAAF2, RASL10A, MAP9, KCNH5, TRIM3, MACROD2, KCNK6, PLPP1, ABCE1, SLC5A10, EMB, KLHL2, CPE, SNX17, GABRG3, HOOK3, NCKAP1, TRPV6, CDH17, ZNF492, SNX16, SH3BGRL, ANKRD22, SACM1L, SMARCC2, ACSL1, GNAT2, TRAF3IP2, NEK7, MEIS1, LCORL, DLG1, CRYZ, SHOC2, H2BC3, HDAC2, HOXA9, CLUL1, EAF2, ANOS1, PRXL2A, HMGCS2, PSMD10, RPS2, ENSA, TTK, HSD17B3, KLK11, SEC62, TTC6, ZMYND11, NDUFS2, TRNT1, H4C6, GDPD2, GAS1, KLK2, PXDN, PRKAR1A, CYB561, DSP, ASXL2, SOX2, ELAPOR1, RCAN3, IQGAP2, GREB1, CANT1, H3C7, RECQL4, S100B, PIGH, PPIL4, DMKN, LNPEP, EIF3A, SUGP2, PDIA3, LDLR, EIF4B, GAREM1, CNTRL, SPESP1, IPO7, GCNA, GSTT1, CANX, HNRNPA0, ANKRD18B, SYT13, GUCY1A1, SMIM11, HRG, CMAS, COIL, C1D, GABARAPL1, TOX3, SLC25A18, LRIG1, ZDHHC9, BCAS1, DENR, BASP1, MSMB, RLN2, PTPN11, EPB41L5, ANG, EID1, HNRNPF, BMI1, KLK6, MED6, UNC50, C9orf78, XPO1, TNFSF10, SMC6, H2BC15, CYCS, C11orf58, RBAK, HOXA13, TMEM135, CLK1, TAOK3, FAAH, RBL2, BRWD1, SP100, SPOCK1, ENPP5, H2BC12L, ABCA8, NT5C2, VGLL3, SPINT2, SNTB2, TEX264, RFPL1, ATP2C1, TEX30, ERI1, CMTM8, IFT56, ENO1, HIGD1A, DNM1L, TMC4, SNX3, SMIM19, WBP4, HIF1A, MAPK9, ARSJ, H2BC13, NR2F2, FAM177A1, PPFIA2, SPCS2, H1-10, CPLX3, PCDH7, TBL1XR1, UBXN4, H2AC16, LRP11, C4orf33, MORF4L1, HMGB1, S100A10, ZNF160, SFT2D1, ESRRG, KCTD8, GET1, ADD3, SYF2, SULT2B1, TCF7L2, CELSR1, PGAP4, RAB28, EIF1AX, CERT1, EPHA5, OSTC, CREB1, MTMR9, ABHD3, NEU1, SET, OAZ3, PCBP2, ZBTB38, REEP6, TNPO3, CSPP1, COL9A1, RBMX2, RAB31, ADGRG1, BTG1, B2M, TMEM67, ASRGL1, ARHGAP32, EIF4G1, NXPE1, TVP23B, CPD, SORBS2, UPF2, LRATD1, KRR1, LCE3E, PAGE5, ENPP3, PLCXD3, DNAJC28, ARL17A, VAMP7, CALML3, SLC71A2, TES, STEAP2, MT1H, HOXD1, CAPZA2, LRP12, RDH11, SLC33A1, PRAC1, CRTAM, PGAM1, LARP1, SLC16A9, HNRNPR, CCDC88A, ATP6V1G1, WNK4, EHF, ARL6IP6, FMR1, AZGP1, DUSP3, ZNF280D, DHRS7C, SNX25, TMT1A, DNAH11, SLC16A5, FOSL1, SATB1, SPATA2, MRPS23, ZBTB20, ZNF426, STEAP1, FYRD1, BKGD, PHF11, ARF4, C5, PTGR1, HSPA4L, CGN, NXPE4, ASTN2, RRAGC, RDX, SCAF4, BUB3, ENTPD5, ATP2B1, RAC1, PDIA5, ZFP69B, FAM217B, PEBP4, KPNA3, ELL3, DHCR24, TSGA10, YWHAE, ATP6V1D, NAPA, H4C8, TOMM70, ZNF714, NIPA1, GCNT2, PHLDA2, TMEM254, RIC3, NEXN, UBE2Q2, FRMPD2, ATP5F1B, PIGX, SLC35F2, PRDX1, MARCKSL1, KRT15, ZNF441, ZHX1, PAK1IP1, LRRC19, CIRBP, SRI, NUDT15, ACADM, SLC22A23, PAQR6, STAT1, CARTPT, VBP1, GMPR, MTRF1L, KLF5, MED23, TMC5, KLHL13, GATA3, H4C15, CNGA1, MESP1, ANAPC16, PASK, ASPN, ZCCHC17, GNAQ, FUT3, ZNF652, RNF6, CD46, RNF13, PHF5A, METTL27, ZC3H18, PLEKHH1, UFM1, SNRPN, DNASE2B, ALDH6A1, IBSP, MOCS2, GTF2IRD2, HMGN2, TM9SF2, SASH1, HMGN5, KDM2A, SLCO1B1, SLC12A2, ELOVL5, MT-ND2, CYP51A1, TENT2, VCX3A, SLC52A3, H2AJ, TARP, HMBOX1, NECAP1, ZNF217, SORL1, SLC66A3, ATP6AP2, CYP1B1, ERLEC1, LAMP2, GLIPR2, PPIB, VXN, TBC1D9, MED13, HSDL1, ARHGAP29, NDUFA5, RNPEP, ZFP64, TSPAN1, VPS29, FLRT3, TOM1L1, APOBEC3C, CSGALNACT1, TCF4, RMDN1, XPOT, EIF4G2, KRAS, CYP2B6, AMY2B, CAPS2, PNRC2, RAP1A, UAP1, CPM, AFG3L2, TMEM87A, NUP42, GRHL1, HDLBP, SPAG1, H3C12, PLCB4, MLEC, ASB8, SBDS, DNAJA4, CCDC82, STYK1, CAPRIN1, CHMP5, NSRP1, SNX1, DPP3, MGST3, HGD, RPL10L, ZNF596, ZNF75A, P3H2, GLCCI1, AKAP10, LARP7, ACAD8, FYTTD1, MAT2B, HMGCS1, RACK1, B3GAT2, APPL2, PDCD7, MSMO1, MON1B, GNG4, MARVELD3, ZNF181, YY1, RWDD2A, FBXO25, CEP120, BRCC3, TRIM2, YWHAZ, KRT13, ZNF92, POFUT2, CCK, LYPLAL1, ANK3, HID1, ABCC4, LRIF1, PLP1, TSPAN13, LACTB, ID4, ATP5F1C, MAFB, CORO2A, IL9, RAB2A, CNBP, GSTA4, OMD, DEK, EIF3E, LDAH, CRK, SARAF, BLZF1, MRFAP1L1, TXNIP, CBFA2T2, SLC35A5, JPH3, H2AC18, GYG1, KRTCAP3, ARL13B, PABPC3, KLK3, DPP6, PGM3, FOXD1, ZNF573, CDC40, GNGT1, RPS6KA3, PAX3, SLC25A37, CLDN3, EPHX2, SLC5A8, SGCE, NEK11, ZNF75D, ZNF624, H4C14, DNER, DPM3, SLC32A1, H3C6, PDE8A, ZNF680, SLC44A4, EHHADH, CUL5, ISL1, PLS3, SLC22A10, ZNF236, LPCAT3, HOXB8, NR3C1, NKAPL, XKR6, MME, CDK17, MRPL41, RTN1, PSMC2, ANGPT1, ZNF512, RB1CC1, LIMS1, ZNF615, S1PR4, TFAP2B, FAAH2, USP33, RNF17, MAP4K5, CEP350, BHLHA15, GJE1, TMEM168, AAMP, EPN3, CUZD1, PDE7A, LITAF, G3BP2, NSD3, KRT2, KIDINS220, TTC39A, H3C1, DPP4, DBI, ARID4B, H3C8, ACSM3, CLDN8, MYOF, LMO4, ITGA6, DHRS7, GPD1L, CA12, DPYD, CDC42BPA, GDAP1, CHMP4C, DYNC1LI2, RBBP6, COMT, ZNF791, NLGN1, SCPEP1, ZNF578, FNDC4, ERBIN, SERPINI1, TMEM87B, SV2B, GOLM2, STAG2, FBXO30, POLR1F, IER3IP1, SORD, FNBP1L, DUT, PI4K2B, GSTA2, PMEPA1, HUWE1, PPHLN1, SFRP1, TPD52, H2AC25, S100A11, F11R, EIF2S3, ITGA10, POU3F2, MRPL3, LINS1, MYLIP, MAL2, ROCK1, RGS5, BBX, PPP1R7, H1-4, GRHL2, ZNF85, DHX15, NLGN2, TOB1, TCEAL1, TAX1BP1, AR, SLC27A2, APP, ELL2, COPG1, SPCS1, H2BC11, PIK3C2A, ALDH3A2, H2AC4, APPL1, ZNF397, TPM4, PTMA, MTBP, XPNPEP1, ZNF613, REV3L, P4HB, TMED9, HNMT, ZNF654, MACIR, TACSTD2, ZNF486, SMARCA2, CHAC2, TMEM79, CDK2AP1, YARS1, ANPEP, CCDC68, STXBP2, CDH4, WSB1, HERPUD1, ATP6V0E1, IRS1, SPOP, ADAMTSL3, SERINC2, PPM1K, SRSF1, UPK3A, CYP2C8, PTPRF, ITLN1, PYGL, H2AC1, NONO, SMN2, CIB4, ZNF800, ANGEL2, NR0B1, H2BC9, EPB41L4B, SHMT2, SPTSSB, PRKAG2, ADAM9, DDX49, SUOX, LRRC8E, H2BC12, RTN4, SMG1, GLYR1, MEPE, SPAG7, LONRF1, RNASE4, TBX22, TENM4, PPARA, H1-2, LDAF1, ZNF83, PDIA4, SLC71A1, ADH5, SRSF11, ZNF430, BGN, H3C3, MEAF6, CYP20A1, ZNF638, HACD1, RABEP1, CD177, ZNF600, ZNF429, CCNE2, TP53I3, MANSC1, TRIM23, EBP, H3-3A, GNPTAB, FERMT1, PLD5, CROT, SLC25A36, SLC2A12, DDX42, NR2E3, KAT6A, SEC63, COPS9, RANBP9, MED1, PAGE1, GSTA3, KCTD20, INSIG1, CUX2, RGS17, KBTBD11, COLEC12, PRKCI, SCN1A, ZMAT1, NPTN, AGR2, ABCC1, AUH, PRR15L, H3-3B, PABPC1, HYLS1, SLC2A5, TMEM121B, SYT17, RPL6, GTF3C6, CCNC, GABARAP, SCMH1, PRDX4, TAF11, EAF1, CRYM, FNDC3A, GLCE, KIF21A, AADAT, HS6ST2, CCDC110, NAA38, TMEM125, CPNE4, FUNDC2, KDELR2, SLC35A1, EGF, MARS2, LYSET, GOLGA4, KRT18, VILL, RAB18, IDH1, TSHZ1, NUDT4, ARFGAP3, AQP3, HOXB13, P2RY1, SUN1, DPYS, INTS2, SRP72, DEGS1, LRRCC1, DDR1, CEP290, PSAT1, ENDOD1, AGL, GAST, DCAKD, LMX1B, KCTD14, LPAR6, EPSTI1, CES2, SAR1B, H1-5, SLC23A1, MTARC1, ZNF594, HBP1, FOXO3, TMED10, PARD6G, CAPZB, SCLT1, TUSC3, APOF, DNAJB6, MPDZ, CD164, SS18L2, PEG10, ZNF117, GPT2, CLINT1, OPHN1, ZNF287, SETD5, TMEM141, LSAMP, RHCE, POF1B, ASIC5, MICAL2, GLRX2, GPR160, ADCY2, CCDC122, RGS7, RFK, SGK3, SEC24D, SH3YL1, NPDC1, GSTT2, BIVM, XRCC6, PAQR3, SLC39A10, PPIA, UNC5D, ERGIC2, STARD3NL, ZNF671, BCL7A, CRBN, CAP1, NAA16, MUC15, MATR3, ZNF107, RO60, GSTM2, TSPYL2, CEP170, MBIP, ROBO1, MYEF2, TUFM, PERP, PSMD11, SFN, TRAM1, VAMP1, CALR3, EIF3I, H2BC5, PDE11A, SYCP2, ARL5A, HLTF, FBXL5, ROCK2, SLC37A1, CEP15, BOD1L2, CRISPLD1, CTDSPL, PRSS38, HAO2, CRYBA2, CCDC117, HEBP2, HSPA8, CALD1, C1orf115, MGST1, GNMT, RAB3B, SYNJ2BP, PRRC2C, SUMO2, CLGN, ST14, PDHA2, BARHL2, PLPBP, ITM2B, TTC1, FOLH1, RFPL2, SLC17A5, NAA50, ATP1A3, HDGF, SMAD4, PTP4A2, ABHD17B, DUS1L, ALDH7A1, NFXL1, SMCO4, IFT81, TESC, ZNF22, ODC1, ADI1, DIAPH2, SCEL, BEX2, CCP110, NEK1, LDHAL6A, MIF, CREB3L4, CYB5B, ARPC1A, NBPF14, HMG20B, SCG2, ACTG1, DR1, CMPK1, BRD2, PPP6R3, PPP2R5C, UNC13C, H2BC14, PODN, EIF2AK4, KRIT1, KRT26, ZBTB16, R3HCC1L, CTDSP2, ATM, TOPORS, HIPK2, ANKRD36B, SSNA1, KIN, PGRMC1, PAK4, BARD1, HOXA5, ZNF267, SAMD9, ZNF43, RFXAP, FSIP2, ARMCX1, PDPK1, ZNF462, MAS1, ZNF569, SLC35E4, H2AX, H2AC12, NKX2-8, CALU, SERPINB13, RAB1A, DHPS, ZNF493, ZFAND6, HSP90AA1, CALM1, ZNF684, CAT, DOCK1, CDH19, ELF2, COX16, GGH, TP53INP1, KIRREL2, FAM120A, BTAF1, LEPROT, TMPRSS11D, SLC25A16, SLC39A6, ACAT2, MAPKAP1, GFAP, DGKH, CREG1, FBXL3, GRIN3A, AMD1, NKX3-1, CMBL, ZNF608, CPAMD8, TRAPPC8, FOXN3, LIMA1, ZNF644, TMBIM1, SYTL1, LIPH, ASAH1, TUG1, PSMB2, NELFB, GNB2, MT1X, EXPH5, GSPT1, CNTNAP2, CTNNBL1, GLIPR1L1, SIX1, FAABTP, SRSF2, KARS1, RXFP1, CST3, OSBP, SERTAD4, TLE2, CHMP2B, CMTM6, TRIM36, NFIB, KL, GLO1, CDKL5, H2BC21, PGM2L1, COX7A2L, RFPL3, MAP3K2, CSTA, FBXW10, TFF1, CCNT2, H3-4, NEK2, CTBS, ZNF658, PBX3, RASSF6, REXO2, HOXD10, PLEKHA1, PARL, TARBP1, PDIA6, GNB1, IL4, DMXL1, EIF4A2, MYO5C, DERL1, PAPSS1, FBXO9, UNC13B, STEAP4, RIOK3, RHPN1, SDHD, CD9, FBP1, DUSP11, TUT7, MOAP1, PIK3CB, ERBB3, MAT2A, ANO4, RGS13
Column: pone.0010547.s001.xls-ESE3low-GENES_DOWNREGULATED_IN_ESE3low
Caption: each subgroup is shown in Fig. 1C and the gene lists are shown in **Table S1**  Genes differentially expressed in tumor subgroups.(0.45 MB XLS)  Click here for additional data file

Genes (1178): UCN, EPHA2, FOS, AMOTL2, COL4A6, CCL4, ODAD2, MSN, HAUS3, GLIPR1, ECE2, TIMP3, CLIC6, LMTK1, TIPARP, SPINK1, IGSF6, FST, PNRC1, GAL, INPP5A, COMTD1, SPOCK3, VTCN1, IL20RB, DUSP1, C1QB, LPAR3, G0S2, DEFB125, IRF2BP2, NFIL3, FGF13, UCK2, SIX4, GBP1, PREX1, S100A3, AMPD1, TNS4, PDGFRB, SPARC, AP1S2, PNMA1, SLCO2B1, SPEG, LRP8, ESRRA, FCGR2B, NMI, ANGPT2, RASL11B, EZH2, RAB7B, SELENOM, TMTC1, AKR1B1, MAL, APOE, LCN2, TMEM158, MMP19, SAMD9L, F13A1, TBL1Y, TRAF5, STK33, SPAG5, LRRC2, TAF1D, CFD, LAMP5, MDK, TEAD4, CNRIP1, F5, ZNF467, HLA-DMB, PDGFRA, MYF6, HLA-DRB1, MUC1, DPYSL4, TGFBI, MTMR12, GATM, SMOX, PZP, TSPAN33, HS3ST3A1, LPP, SPATA19, JAKMIP2, NR4A3, DZIP1L, SPRY1, CXCL13, GDF10, MRAS, HS3ST1, PLA1A, SELE, UBE2E3, PDE4B, BTG2, SSPN, VCL, TYROBP, TMEM51, CRYAB, ZCCHC2, CXCR4, GCNT3, PRXL2C, HLA-DQA1, FGFR1, SSH1, COCH, ACTRT1, CCR7, KCNJ3, TLR8, PRR16, PIM1, WNK2, KCTD12, MLPH, GPX2, SYNPO2L, PTP4A1, SLN, ARMC3, C5AR1, NRG2, JUN, ASB5, SYNPO, SCUBE1, RCC1, CAMP, CHI3L2, CLU, BMP6, BMP5, INF2, NDUFAF6, CCDC8, HDC, TMEM132C, N4BP2L1, TOR1AIP2, SMOC2, PRSS23, PPP1R1A, MAPK10, ASB7, HAPLN3, AVPI1, MYOM2, CHRDL2, RGS10, ARHGDIB, PLCL2, CLDN4, WNT2B, SNX7, TTN, SAMSN1, BSN, EPHA3, CCDC125, CIBAR1, JOSD1, CPA5, DSTN, TMEM131L, CRIP1, MEX3B, LAPTM4B, LAMB2, MYC, INPP1, COL10A1, APOBEC2, INPP5D, FLRT2, LIMK1, LAMB1, AGT, EPHA6, ZSCAN20, LGALS2, MAP3K12, EGR2, LRP4, PCDHB2, MAOB, ZC3H4, CST6, MPP3, TENT5B, RNASEH2B, SRC, LY96, CXCL3, CBR3, FOSB, KIT, COL15A1, CEBPE, GLIS1, TXLNA, TRIB1, KCNK17, SERPINA5, C1S, GAS6, FERMT3, SERPING1, TNS1, BEST1, KANK1, NEURL3, CDCA7, PALM, SNRK, SNCAIP, FEZ1, CD8A, LIPF, SCG5, PPIC, HDGFL3, SLC9A6, ISCU, EGR3, TFPI, ST6GALNAC6, PRKAR2B, NCR1, KIF26B, UBA7, LMNTD1, MAPRE2, RGS16, TOM1, MMP23B, CD83, NEDD9, SACK1D, RNF144B, CERK, JPH2, CSAG3, CISH, SLC43A3, IRF5, C14orf132, CCDC50, CCN1, SAA1, CAVIN1, S100P, SLC19A2, LPXN, IER3, MAP6, TBX4, NEIL3, TGFB3, PIM3, RGS1, RGCC, NTRK1, BAG2, PCDH10, FCER2, KRT23, PLXND1, GPM6A, KRT4, TSPAN11, ACKR3, IL13RA2, LY75, MX1, NHLH2, MARVELD1, KCNK1, LTBP2, ASB2, F7, DDX4, GSTT4, RBM24, DACT3, CHGB, GRIK1, ADRA2A, RADX, KCNK3, DNAJB5, LYZ, ZFP36L1, NR4A2, CYP4F2, EIF4EBP2, RNF112, IL27, KCNJ15, LBR, SOCS3, CFHR1, SAA2, CCN2, CASKIN2, PTBP2, ISYNA1, LIMS2, CXCL9, TSSK1B, KLF2, MAN1B1, PDE5A, MMP7, GZMA, ADAMTSL1, SLC16A2, FXYD6, COL18A1, SFXN4, CP, HTN1, NR2F1, RAB43, STARD8, LPIN1, DHRS2, TUBB6, C3orf18, TRAF3, CNR1, PER2, GNG11, TNNC2, SNCB, HLA-C, EGR1, APBA3, CEP112, MCL1, CFAP36, HTRA1, TPM2, IGFBP6, ART5, ZFAND5, NAV2, IL6, RAI2, IGL, CCL2, NAV3, KIZ, ANKRD44, TMPRSS3, NID2, GASK1B, MTSS1, CAPN2, GBP2, OSR1, RAMP1, CD14, LILRB3, KCNF1, PLA2G4A, HSPA6, SLC43A1, CFHR3, TAMALIN, MID1, UGT2B4, SERPINF1, CFI, STX7, ACKR1, PRPH2, CKM, PCSK5, COL13A1, CAND2, CHST15, FGD4, GPSM1, HSD11B1, FLVCR1, APOL1, C1orf21, CFLAR, GON4L, CGNL1, FRY, RABGAP1L, SOX17, PLK3, SH3D19, MNS1, SLC16A3, BIRC5, CYTH3, CADPS, FAM43A, CNKSR3, KCNK10, ESM1, ZFX, IGF2, FBN1, KCNJ16, VASN, ACSL5, PPIL6, PTGER4, FPR1, CDO1, PROCR, SLC20A1, EVC2, RPRM, HTRA3, ADM, CDC42EP3, IL26, IL17C, MYH4, SYNE3, KLHL22, KLRB1, TMEM37, TFE3, ASB9, SNRNP70, RFX6, SMTN, FOXF1, LOXL1, C6, CSF1R, TTC7B, NUCB1, MYOM3, HLA-DRB5, CARD9, LY6D, ADAP2, ST8SIA1, HSPB3, KDM8, PDPN, SERPINA3, PTGS2, ACAP3, CCL15, RSPO1, SLC38A2, PCDHB5, TRPC4, KCNJ8, AKAP17A, PTEN, DUSP26, ERP27, ITGAV, RCN3, ATP1A2, UGGT1, RASD1, RAB17, ANKRD35, WEE1, TBC1D2, NCF2, MID1IP1, CEBPD, ICAM1, C1orf54, APOBEC3B, NDC80, MYL10, SLC25A24, IRF8, WNT5A, PLTP, NDNF, NDN, ITGA5, MYH6, H2AC13, GATA5, ZCCHC24, HRH1, CA3, CFH, IL4I1, SH2D1A, SLC39A2, PEX6, HLA-DQB1, WNT7A, SDK1, SSX2IP, ITGA1, IFIT1, HS6ST2, NES, CLEC2B, APOC1, CX3CR1, IPO11, ATAD3B, APOL3, RUNX1, IL17D, ITIH5, RAG1, MIP, BTN2A1, MNDA, MMD, GFOD1, RAD54B, DKK3, THBS4, MAP1B, HS3ST2, PTGER2, FUT3, KLF9, FBLN2, CLEC12A, FAS, MLC1, DYRK3, PLEK, CX3CL1, ZFP30, CCL18, IDO1, KLF10, GADD45B, CELF2, MELK, TMLHE, GNL2, ACTN2, DEFB119, CD40, KCNMB1, SLFN11, JMY, ITGA8, CD3D, TGM2, PHLDA1, ADH1A, PKHD1L1, CHST6, PRKAG3, SULF1, VIPR1, CD52, CD247, ROR1, TBX2, LRRN3, BDNF, ZNF768, ADH1B, APCDD1, MUC6, BATF, RERE, RPL15, CD2, OSR2, SFRP2, B3GNT5, TCIM, GIMAP8, GIPC2, PLXNA2, STATH, CRTAC1, TGFA, NTNG1, QRFPR, MEF2C, NT5DC2, CASQ2, COL6A1, DNAAF19, COL1A1, LAIR2, NBEA, EPOR, GADD45A, HES1, MYH7, ARHGAP45, TIMP4, FLNC, MARCKS, GPR183, FBLN5, NPY2R, UPK1B, SPARCL1, CEACAM6, TACC3, AOC3, CASP1, MILR1, LAMA4, ZER1, SOD3, ADAMTS9, PLAT, DNAJB2, CFAP43, CACNA2D3, APBB1IP, CITED4, MYL1, HEY1, PCDH18, EFCC1, COX6A2, SOX5, TMPRSS4, TMSB10, ARHGAP30, HSD17B13, SCHIP1, GIMAP1, MAN2A2, GPR4, C1R, PTPRK, RBP4, LPGAT1, SLC1A3, SLC39A8, SLC12A4, NNMT, INHBA, DCDC2, GLRB, CCR2, COL16A1, IGLL1, EVI5, LTF, F2RL2, CABYR, SAMD9, LARGE1, BTBD7, KAZALD1, TSNAXIP1, RRN3, HSPB7, RIMS3, TASOR, CITED2, ATP1B1, CLXN, PJA1, PGAP1, RNF186, VAV3, MBP, C1QTNF4, MAP3K8, CASP2, VSTM2L, KLF4, TMEM140, LAYN, CCN5, S100A6, MEIS2, ATF3, TPST1, SPRY2, CCDC88B, KLHL41, LTBP1, LAPTM5, GATA6, SRARP, NELL2, MRGPRF, FCER1A, CD44, IFNG, STAP1, JAML, C3, NRAP, SYNE1, PARG, SLC7A7, HLA-DPB1, OXT, SORCS2, GPX7, SIGLEC9, GPM6B, COPZ2, EFHC1, MMP10, SLPI, TPSAB1, PPP1R3C, AMACR, PECAM1, PPP6R1, KRT17, NKD1, UBD, CCDC80, BTG3, VWA5A, GRID1, IER5, ZNF536, TSLP, S100A8, BRDT, LRRC17, RHBDF2, F2, PMM2, NFKBIA, FCGR3A, FAM20A, CALML5, GSR, ZNF507, ADCY7, GP1BB, CHN1, MYO18B, EML1, ARHGAP10, ITGAX, CSRP3, TXLNB, RGS13, DRC11, RBMS2, CDC42BPB, CNN1, BCL6, QSOX1, SRGAP2, LMO3, C1QTNF7, PKHD1, CCND2, RECK, SPP1, MYH1, CCNT1, SIRPA, FCRL2, BEND5, MND1, CCDC3, COL6A2, NUP50, CLIP4, MTHFD2, AREG, CCDC107, ARFGEF1, PSD3, MYH2, VIT, CXCL2, PPP1R3B, C1QA, FBLN1, CH25H, DNAJC15, DUSP2, APOLD1, CCDC85B, TRAPPC10, MAF1, AEBP1, COL14A1, FAM216A, ZNF319, SOD2, AQP1, VEGFA, KHSRP, TAP1, RBP1, KIAA0408, CMTM3, FAM204A, MUC4, PTGDS, TENT5A, MYADM, SLC2A3, CDKN1A, RGS2, SIPA1L2, BMP7, TSPAN3, NPFFR1, RIGI, GFPT2, PLEKHA8, ENAH, SMIM3, PPP1R12B, TRA, CD48, EFEMP1, TCEAL4, COL1A2, CCL3, RPL22L1, CXCL10, CXCL1, P3H3, CCDC136, HLF, ECRG4, CRTAP, UHRF1, HEYL, CD1E, LUM, WFDC1, PFKFB3, TNNC1, ITGB1BP2, APOBEC3A, MEI1, TMEM35A, DMBT1, ABCC5, PAPLN, SLC1A1, HEPH, SLC24A3, GDF15, PLN, CREM, ALDH2, VAV1, DZIP1, PHF6, KLRD1, PRNP, QSER1, COL3A1, MYO7A, GZMK, CAMKK2, RORA, PPFIBP1, ACOX2, CSRNP1, LSP1, RAC2, MYH3, VCAM1, MYL11, SBSPON, RUNX3, HSD17B11, ITGAL, TNFAIP2, NFKBIL1, STMN2, A2M, DGCR6L, COL27A1, TIMP1, IL1RN, GBP4, EDN1, BMERB1, HNF4A, UQCC2, DACT1, TNFAIP6, PICK1, CBLN2, GNAL, PNMT, BIRC3, CDH10, CLTB, CPVL, LTB, ARL2BP, TNNT1, SGCA, HCK, FCGBP, HACD4, RPF2, ZFYVE9, LRFN5, GBP5, SAMHD1, REPS2, TRAF3IP3, F10, HLA-DRB3, STK26, FOXJ1, TREM2, NUDT10, NFE2L3, THBS1, GEM, LAD1, CA8, TNFRSF21, THSD1, MMP13, ALDH3A1, IFI16, FAM107A, ASPA, PITX2, PMP22, FNBP4, CRYGD, SERPINB1, TNNI2, SCGB1A1, OR52N1, PTGS1, PRRX2, DNAJC14, GLI2, NLRP1, LGR6, SERTAD3, RHOJ, MAPKAPK2, PCDHB10, MYOZ2, ELF3, CXCL17, NCAPG, FHOD3, PAGE4, GALNT13, ETS2, SPINK2, PLD3, PDZK1IP1, SULF2, MPP1, INSR, ADORA2B, SGCG, COL4A2, PLCD4, PEX14, RHOB, POPDC2, PPA1, SGK1, PRKCB, COX7A1, OAS3, AIF1L, SRD5A2, NCKAP1L, RBPMS2, ORAI3, EEF1A2, MS4A4A, KCNH2, PLK2, PPP1R14A, CLIC2, CST7, UBR7, S100A9, OR5F1, TRO, S100A4, SCML4, PLAC8, DYNC1I1, IL33R, SAT1, ANGPTL4, ISG20, PRSS22, EDNRB, DEFA3, CAPRIN2, KCNMB2, SUCNR1, RGS5, PLCL1, NR4A1, BAMBI, TF, FZD7, URGCP, STX6, PDGFC, EDIL3, RASSF2, CTSB, MOXD1, DUSP6, ADH1C, FAP, NFIC, TMEM100, CHRNA4, LCP2, KCTD10, PIK3R3, PIM2, CDK9, STAC, CD69, CHI3L1, JUNB, LTBP4, BICD2, EMX2, FAXDC2, CHRM3, MGP, CLIP3, THBS2, IGSF10, AIF1, ARID5A, NAIP, ISG15, LAMB3, TMF1, EIF4B, ADAMTS5, ADGRF1, MATK, CCL19, PTPRC, FRZB, TNFRSF25, FCGR1A, ATF7IP2, GRB10, REG1B, MFSD12, DES, CFB, HLA-DRB4, BAIAP3, MFAP4, ADAMTSL4, IGH, IFI30, APOC4, NOX4, CAPN10, CACNA2D4, ZFP36, RCAN1, TBL1X, KLF6, TUBB2A, NRP2, IER2, ACAA2, PBX4, COX17, GALNT15, KCNK18, VWF, CEBPB, LGALS1, DKK1, TTLL5, PWWP3B, CKMT2, GUSB, SLC15A3, GSTM3, SLITRK6, MAP2, CFL2, EZR, S100A16, PLEKHA5, ARB2A, EMP1, FOSL2, BMPER, PCDH11Y, HMCN1, PDK4, TMEM130, DUSP5, ENPP3, PCOLCE2, RHOU, CTTNBP2, FGF22, RARRES1, ACTA1, ERRFI1, THEMIS2, OLFML3, TGFBR2, MED16, BTN3A2, TMEM132A, RIPOR3, MS4A6A, HLA-DPA1, ZNF385B, ABCA6, PHETA1, CYP27A1, ACTL6B, CD53, SMR3B, WIF1, SIN3B, THBD, TYMS, WNT2, FOXF2, LMCD1, CPXM2, CRX, HCFC1R1, SCRG1, GNAZ, LAMA2, MAFF, PENK, INPP4B, AKNAD1, CD28, RGS22, PLCE1, RAB40A, GPR65, IL1B, LRATD2, MICAL2, OCA2, GRK5, BCL3, TIPE2, EIF4EBP1, OPTN
Column: pone.0010547.s001.xls-ESE3low-GENES_UPREGULATED_IN_ESE3low
Caption: each subgroup is shown in Fig. 1C and the gene lists are shown in **Table S1**  Genes differentially expressed in tumor subgroups.(0.45 MB XLS)  Click here for additional data file

Genes (576): ZFP64, SLC25A18, LRP11, FADS2, ZNF600, DNAAF1, CCNT2, CELSR1, ALDH3A2, CPQ, PAK1IP1, ADCY2, TDP2, EPM2AIP1, ZNF594, EIF4B, EGF, SC5D, CYP4Z1, CD47, BNIP3L, CTNNBL1, SYNM, USP33, ELF2, PTN, CDC42EP3, R3HCC1L, DHRS7, H2BC21, TPM4, ADD3, SULT2B1, ZNF12, HOXA10, PDIA6, CCDC88A, TCEAL2, LYRM2, ANPEP, TOGARAM1, HOMER2, ZNF684, CES2, SMURF2, PPP1R12A, PIGH, TBC1D8B, DPYS, EHF, ANAPC16, NLGN1, RAB2A, TGFB3, NUDT15, NECAP1, RFXAP, ZNF395, C1D, CMAS, TCF7L1, STAG2, WDFY1, SLC23A1, SEC62, CHMP5, EBP, CA14, MPPED2, CDC42BPA, SLC22A17, FNDC4, TMEM59, BCAS1, EYA4, LYSET, SOAT1, PRRX1, FBXL5, ALOX15B, EFCC1, PCP4, HHAT, AGL, PGAP4, EFHD1, PIK3C2A, ZNF441, CANX, GSTP1, RHOBTB3, RNF13, KIDINS220, PHGDH, AZGP1, KCNK6, PEX3, XPNPEP1, SMC6, CAV2, GPM6B, FAM120A, RANBP3L, SMAD4, SLC35A5, TP53I3, HOXA5, STEAP2, SEC61G, CAP1, AR, ZNF92, RNASE4, NBEA, PRTFDC1, ARFGAP3, KPNA3, CKB, FAM217B, MYL6, PRND, GAREM1, TMPRSS2, CRK, SEMA4G, CALML3, GMPR, ANXA3, CYB561, EDN3, CD177, PDLIM7, LINS1, ITPR2, CEP120, MAVS, CREB3L4, TMEM87B, CYP3A7, ZBTB20, TRIM23, C4orf33, CLOCK, LAMP2, EDIL3, VEZF1, SAMD9, CIB4, ZMYM6, RPE65, TAOK3, CRBN, UBE2Q2, NDFIP1, PPP1R7, KCTD14, ZFP82, ARID4B, FDFT1, RASL10A, CD46, DUSP3, PFN1, BBX, PBDC1, DENR, KRAS, PAQR3, PLPBP, ZNF613, TES, NCOA4, ZNF658, DDX42, CARTPT, OAZ3, TMEM35A, UNC13C, CALD1, HERPUD1, ARMCX1, ASB8, OGN, TOP1, GLYR1, PPARA, CAT, PXDN, PASK, CD9, FADS1, C1orf116, RAB6A, CSTF2T, EPHA7, BLZF1, ACOXL, SLC14A1, PITPNB, DHDH, KLK2, ZNF596, ROBO3, ROBO1, CYP51A1, CLUL1, CPLX3, TRPM7, SLC15A2, TRO, MGST3, GSTM3, IFNLR1, MANSC1, MRPS23, RSPRY1, MAGEH1, RPS6KC1, SEC63, CSRP1, FAAH2, VILL, INSIG1, VAMP1, PRSS16, PTPRO, ID4, ZNF22, SHOC2, PPFIA2, MIS18BP1, SLC2A11, PLOD2, NEK7, ZFP37, ZNF615, CALM1, DPT, TMEM14A, BRCC3, KMT2C, HLTF, TMED10, LITAF, APOBEC3C, PDZRN4, RBP7, SLC25A37, ADI1, FES, DPP4, H2AC6, CCNI, PENK, CYP39A1, TMEM121B, RNPEP, RFPL3, OR5F1, ZNF569, LSAMP, PAH, MSMB, SPART, ZNF512, BARHL2, CDC42EP5, HNMT, HOXA13, PLPP1, CETN2, LCORL, SPOP, GGTLC2, STAT3, UNG, GSTM2, EFS, SCML1, KHDRBS2, H2AC1, PXMP2, CTBS, UPF2, ERGIC2, SLC22A3, PGAM1, CDC73, PHLDA2, ARHGAP5, RBL2, SRR, ZNF44, S1PR4, PFN2, RPN1, PEBP4, IGF1R, ZNF160, SPCS1, CBFA2T2, FLNC, NDRG1, TXNIP, SYT13, SPCS2, KBTBD7, TPMT, CDH1, GNRH1, RAB23, FAM177A1, GPD1L, SORD, CEP350, RASSF6, SYPL1, ZNF532, DES, GGT6, OPHN1, OMD, APP, CAPS2, DIAPH2, WSB1, ABCA8, GPER1, EHHADH, TLE2, ANXA1, ATP2B1, ELOVL5, PJA2, TRIM7, SLMAP, RTN4, SYNC, UNC5D, ASRGL1, GCAT, GCNA, ZNF540, ZNF791, RECQL4, SEC11C, TUG1, HMGN5, CUZD1, SPINT2, MED1, PAX3, BIVM, CEP290, PRXL2A, HSPB8, ARL13B, KBTBD6, SFT2D1, HYLS1, CIBAR1, PLD5, CA8, NFIA, CSTA, SEMA3C, DLG1, RWDD2A, ACP3, IGL, PDE8A, SEC23B, ADGRG1, NELL1, HGD, CDH26, F11R, CD38, INHBB, AP1B1, SLC39A10, CMTM8, C6orf62, SCGB2A1, FSIP2, IFIT2, SVIL, HOXD1, CROT, KIF21A, ANKRD18B, RNF6, IPO7, GAST, ZNF800, CABIN1, CPNE4, IDH1, KBTBD11, COL7A1, ESRRG, TMCO1, SRPX, ACAT2, AKTIP, NEFH, LRFN5, COL13A1, NDUFA5, MME, CYP3A5, NNT, UNC50, RPL7L1, SLC25A4, SLC7A8, BKGD, ANGPT1, ABAT, GNGT1, TMTC2, TM9SF2, ANKRD11, MACROD2, PLAGL1, IER3IP1, DNM1L, MT1H, SV2B, ZNF287, LARP7, TMEM14C, COPG1, NBPF14, STXBP2, SLC5A8, GIMAP1, KLK3, GJE1, ITGA6, CUL5, NEXN, HNRNPA0, PLEKHH1, CDC40, ASTN2, ZNF267, EPHX2, ISL1, CEP170, BCL11A, RIMS3, CST3, H3C6, ADSS2, CPE, YES1, BRIP1, GNG4, ATP6V1D, SREBF2, ARL5A, DNER, ASXL2, ADH5, VPS26A, CCK, LPAR6, CRLS1, ERLEC1, GPC1, TCF7L2, HACD1, DNAJB5, ZNF426, SORCS2, CYB5A, SLC71A1, NEK1, YWHAE, LRCH2, SLC39A7, SACM1L, CDKN1C, RAB25, LMO4, MAS1, NELFB, SLC27A6, TTC39A, TMEM254, DNAH11, SORBS2, CAPN6, LEPROT, PLPP5, NR2F2, SLC39A6, MAP4K3, NKX3-1, GSTT1, LAMTOR3, CSRP2, HOXD10, GGTLC1, RXRA, PMEPA1, DHCR24, DSP, VGLL3, ZMYND11, CACNA1G, DBI, ERICH5, DYNC1LI2, P3H2, JAKMIP1, CAPZB, ABCE1, SCP2, CPM, P2RY1, FBXO9, ATP6AP2, TPM1, SLC35F4, FERMT2, RBBP6, SATB1, ANO4, MED23, GREB1, PTCHD1, TUSC3, SLC71A2, ELAPOR1, THSD4, SARAF, RCAN3, KLK4, PEG10, BNIP3, CCDC82, LRIF1, RO60, LGALS3BP, DEK, ADIRF, SLC16A5, SLC52A3, MSMO1, EAF2, ZNF649, TOPORS, UFM1, POLK, ZNF280D, RFPL2, TSPAN2, PFDN6, MLLT10, ARHGAP6, ADRA2C, NR2E3, CHMP2B, GNB1, HIPK2, ZNF671, MYL9, NKAPL, SENP7, PDE8B, SFN, GOLGB1, CPAMD8, DSG2
Column: pone.0010547.s001.xls-ESE1-high-GENES_DOWNREGULATED_IN_ESE1high
Caption: each subgroup is shown in Fig. 1C and the gene lists are shown in **Table S1**  Genes differentially expressed in tumor subgroups.(0.45 MB XLS)  Click here for additional data file

Genes (523): PHF6, PCDH11Y, GDF15, UPK1B, SAMHD1, SRARP, IFI30, CCL4, TNNC1, KRT4, TTC6, FGD4, ENC1, RAC2, BCL3, RAB43, DUSP2, TPPP3, CCR7, BAMBI, SAMSN1, GPNMB, THBD, ITGAL, CSRP3, PLK2, SPINK1, LRATD2, KLF10, CCL18, SLN, CD69, CHI3L1, COXFA4L3, KLF4, STYXL1, ZNF507, GADD45B, CPZ, SIGLEC9, STATH, IER5, FOS, PGC, MUC6, NFIL3, ITGA8, LMNTD1, GEM, UBD, JMY, CBLN2, IRF8, TIMP3, GRB10, CCDC125, FGF13, APOC1, COL10A1, MRPL49, LPGAT1, WNK2, HPN, GDF9, CSF1R, SMG1, LCP2, ZNF217, GCNT3, COL1A1, CCDC3, CD48, EPOR, CASP2, SFTPA2, MAL2, FRZB, WNT7A, NFKBIL1, LBH, SPP1, CEBPE, RHBDF2, CAMP, ANKRD44, APOLD1, TMF1, ASB7, APOBEC3B, VAV1, C5AR1, HEY1, PTEN, MYOM3, PAFAH1B3, IFRD1, ERRFI1, HLA-DRB4, RHOB, RCC1, SYTL2, PNMT, ENAH, CH25H, ARHGAP45, RERE, GPR4, KCNJ16, ATAD3B, LTB, CENPN, HSD17B11, DHRS2, KCTD12, TESMIN, URGCP, ESF1, DEFA3, ATF3, IGH, FCGR1A, HLA-DPA1, TTN, EPCAM, TMEM131L, ABCC5, FGF22, GBP4, CCDC85B, AKAP17A, NPM1, SMIM3, APOBEC2, GATA6, CRTAC1, MCL1, DUSP5, EVI5, PIM3, MXD4, THSD1, NEDD4L, PTPRM, HAUS3, C3, ESRRA, ARHGAP30, IGSF6, SLC2A3, TMEM130, EPHA2, SFXN4, VIP, PLTP, APBB1IP, FNBP4, PKIB, TGM2, LY96, RPH3A, JOSD1, PTP4A1, CHMP4B, ATP8A1, CXCL10, CKM, OCLN, IER3, C1QA, NIPA2, GLYATL1, GPSM1, SOX17, NNMT, MTHFD2, EFNA1, CD3D, RAB17, BICD2, SIX4, IL26, DAPK1, FTL, HLA-DRB1, UHRF1, RAMP1, RRN3, NHLH2, TC2N, GAL, ETS2, ERP27, PLK3, MAP2, MLF1, ITGAV, GREB1, SEL1L, RUNX1, NR4A1, CCNT1, CRIP1, CERK, ITGAX, HTN1, SELE, LAPTM5, MATK, HLA-DQA2, CDKN1A, CLDN7, GON4L, ZFP30, IL1RN, CD2, RGS1, ADRA2A, KLHL22, TGFBI, CCDC88B, FOSB, CXCL1, HSPB3, TACC3, GADD45A, IL1RAPL1, PABPC1, CMSS1, HLA-DRB5, JUNB, RUNX3, SRGAP2, GNL3, TYROBP, CSRNP1, ACTN2, BCL6, IFNG, NCAPG, FOXJ1, EGR3, DNAJC14, LSP1, CCN1, BTG2, DGCR6L, MYC, HSPA6, UCK2, ZER1, KLF6, ARB2A, CXCR4, THBS1, HSPA1A, TNFAIP6, PIK3R3, S100P, MS4A4A, TXLNB, GUSB, PTGS2, SMR3B, RPL36, THEMIS2, IL33R, PHLDA1, H4C12, TRIB1, CD14, TREM2, SIN3B, F13A1, APOE, TMPRSS4, SGK1, GBP5, MMP19, REEP3, CCL3, CA3, NFE2L3, F2RL2, LMTK1, GPR183, ARHGDIB, GCM1, NEDD9, HLA-DMB, MMP10, PTPRC, TOM1, TBL1Y, THBS2, TMEM45B, CBR4, GALNT15, EMP1, SOCS3, PREX1, ZNF768, EIF4B, PNRC1, NRAP, MYO6, ALB, ARMC3, SLC25A6, ZFP36, ADRB2, ZFX, KPNB1, TSPAN33, CD52, AVPI1, MYH7, COX6A2, VMP1, PIM1, HEYL, NR4A3, ZFP36L1, SDK1, TMEM132A, UCN, IL17C, PLA1A, RHOU, PLEK, REPS2, ZDHHC11, SAT1, NTNG1, IL1B, SPAG5, MMP7, HSPD1, JUN, PYCR3, LPL, EDN1, TBX4, ASB9, INPP4B, CLEC12A, UBE2E3, ACKR1, MAP3K8, CCT6A, RPF2, KDM8, MYL11, CST7, DUSP6, ZNF467, SLC19A2, IGL, F5, CBLC, SOX5, MMD, F2R, CD53, TCIM, CD83, RIPK2, GNAL, HLA-DPB1, OXT, H4C7, CRISP3, IL6, PICK1, VEGFA, MAOA, MLPH, FLOT1, AIF1L, AMACR, TAF1D, STX6, RORA, NFKBIA, CYTH3, CEBPB, TRA, NR4A2, HCK, UGCG, LAD1, ADAMTS9, GATA5, FCER2, ADM, CASQ2, ISG20, NCKAP1L, SLC15A3, LPP, NFKBIZ, CXCL2, JAML, HS3ST1, DNAJB2, EIF4EBP1, PTGER4, EXOSC5, PRR16, HTRA3, HS3ST2, GPX2, MAP3K12, TEAD4, PDK4, MYO18B, RNF186, CDK19, KLF2, CXCL9, CCN2, PABPC3, BICD1, RASSF2, NAIP, H2AC13, SLC7A7, HLA-DRB3, GADD45G, FAP, SIPA1L2, RGS10, BATF, KLF9, CPVL, IPO11, SLCO2B1, FOSL2, SNRNP70, SPRY1, LYZ, MAFF, CACNA1D, LARP1B, SMOX, FCGR2B, PPIL6, PDLIM5, NCF2, INPP5D, STMN2, PLA2G7, TEC, ATP1B1, PECAM1, CGREF1, SLC20A1, IER2, AFF1, RGS16, EGR1, KCNK17, DUSP1, MYH1, IRF2BP2, TBX2, CFAP43, CLDN4, BTBD7, LILRB3, CLDN3, CMTM3, RPL22L1, KCNF1, RASD1, ABHD2, BAIAP3, CEBPD, ARID5A, TBL1X, SPINK2, SLPI, FPR1, CAMKK2, MARCKS, LIPF, TTLL5, PPP1R3B, SSH1, ZNF385B, MELK, SLC16A3, CNKSR3, OGT, SFRP4, ANGPTL4, MAF1, THBS4, ADAP2, COMP, FLVCR1, ICAM1, FCGR3A, PMM2, AIF1, CTHRC1, HMGB2, EGR2, FERMT3, ZC2HC1A, TMSB10, SYNPO2L, PFKFB3, HLA-DQB1, ELF3, TIPARP, TNNI2, PRXL2C, FUT3, TOR1AIP2, EEF1A2, LAMP5, C1QB, AREG
Column: pone.0010547.s001.xls-ESE1-high-GENES_UPREGULATED_IN_ESE1high
Caption: each subgroup is shown in Fig. 1C and the gene lists are shown in **Table S1**  Genes differentially expressed in tumor subgroups.(0.45 MB XLS)  Click here for additional data file

Paper: PMC2866657 (part 2 of 4)
